Gene lists read by software from the paper's tables and supplementary files (Rummagene). Names were converted to human gene symbols, whatever the organism studied; row order is not kept.

Genes (5): BCL2, BIRC2, BIRC3, GAPDH, XIAP
Column: cddis2017332a.nxml--Target
Caption: the Roche Universal Probe Library. Details of primers, probes and amplicons are included in **Table 1**  Primers, probes and amplicons for quantitative PCR assaysFasFasLc-IAP1c-IAP2XIAPp53Bcl-2Bcl-xLGAPDH

Paper: PMC5584614
